Paper: PMC8053182
Gene lists read by software from the paper's tables and supplementary files (Rummagene). Names were converted to human gene symbols, whatever the organism studied; row order is not kept.

Column: 11064_2021_Article_3262.nxml--Unnamed_0
Caption: Total cellular RNA from cell lysates was extracted by using TRIzol™ Reagent (Invitrogen™ **1**)  qPCR primersDMT1TFR1FPNCaspas-3ACSL4FTH1GPX4THBeta actin
Genes (6): SLC40A1 FTH1 TH GPX4 ACSL4 TFRC

Column: 11064_2021_3262_MOESM8_ESM.xlsx-Sheet4-Unnamed_10
Caption: Supplementary file8 (XLSX 49 KB)
Genes (6): ACSL4 FTH1 PTGS2 TH SLC40A1 GPX4

Column: 11064_2021_3262_MOESM8_ESM.xlsx-Sheet4-Unnamed_15
Caption: Supplementary file8 (XLSX 49 KB)
Genes (5): PTGS2 FTH1 SLC40A1 ACSL4 TH
